Source: Rummagene, which extracts columns of genes from supplementary tables. Genes are given as human symbols even where the study used another organism, and not in the table's order.

Genes (32): ACVR1 ARSB CLCN1 DMD EDA F11 F7 F8 F9 FUCA1 GALC GBE1 GNPTAB GUSB HMBS IDUA IL2RG ITGB2 MAN2B1 MFN2 MTHFD1 NAGLU NIPAL4 NPC1 PFKM PKLR PKP1 PLEC SGSH SIPA1 TMPRSS6 TPO
Column: yjbm_90_3_417.nxml--Defective_gene
Caption: have been identified through RCAM and are available for further study are listed in (**Table 1**)  Large animal models of human genetic diseases at the Referral Center for Animal Models of Human Genetic Disease (RCAM)Lysosomal storage diseaseMAN2B1FUCA1GALCGNPTABIDUASGSHNAGLUARSBGUSBNPC1Dermatologic diseasesPKP1EDAPLEC1SIPA1NIPAL4unknownCardiovascular diseasesMTHFD1Nervous/muscular system diseasesANK4PFKMGBE1DMDMFN2CLCN1CHD23Hematological/immunological system diseasesPKLRF7F8F9FXITMPRSS6ITGB2HMBSIL2RGAdditional diseasesTPOSLC3A1 SLC7A9ACVR1

Paper: PMC5612185
